Paper: PMC6031629
Gene lists read by software from the paper's tables and supplementary files (Rummagene). Names were converted to human gene symbols, whatever the organism studied; row order is not kept.

Column: 41467_2018_4900_MOESM11_ESM.xlsx-Sheet1-Supplementary_Data_9_Summary_of_the_ALFRED_analyses_and_three_RDGV_frequency_analyses_for_the_ALFRED_genes; 41467_2018_4900_MOESM7_ESM.xlsx-Sheet1-Supplementary_Data_5_ALFRED_analysis_in_17_individual_cancer_types_for_the_ALFRED_genes; 41467_2018_4900_MOESM8_ESM.xlsx-Sheet1-Supplementary_Data_6_Case-control_analyses_for_17_individual_cancer_types_for_the_ALFRED_genes; 41467_2018_4900_MOESM9_ESM.xlsx-Sheet1-Supplementary_Data_7_Cancer_type-specificity_tests_enrichment_of_RDGVs_in_one_cancer_type_versus_in_all_the_other_samples_for_the_ALFRED_genes
Caption: in that cancer type over either control samples or other cancer types (Supplementary Data **9**)  Supplementary Data 9
Genes (13): KCNH5 NSD1 BRCA2 ATM MYH1 TPCN2 KCNG4 BRCA1 NOP56 NIPAL3 MNT ANK2 PRPF8

Column: 41467_2018_4900_MOESM12_ESM.xlsx-Sheet1-Unnamed_1
Caption: the same manner as for the pan-cancer analysis; Supplementary Fig. 12d and Supplementary Data **10**  Supplementary Data 10
Genes (118): FBN3 RYR1 CES5A MYH2 ABCC11 DPYD DST DISP1 MYH7 ITGB4 KCNH1 FBN2 COL5A1 COL6A2 TPCN2 CPS1 MYH8 COL19A1 MYO9A UNC13B H6PD HMCN1 FANCM TDRD3 MYH4 COL17A1 CPT1B GNPTAB PYGB DNAH3 OGDHL ABCA4 ABCA7 HKDC1 BRCA2 LRP2 SACS USH2A ITPR3 ABCC12 ABCA6 ACACB ABCC4 ATP13A5 ABCC8 MYH1 F5 CRB1 LRP1B DYSF CNGA4 ABCA3 TNS1 THBS3 MYO3A SLC3A1 SYNJ2 WFS1 TYR HK3 MYH10 ATP12A KCNH6 TNFRSF13B CFTR KCNH4 CP SCN10A ATP8B4 ANK2 CACNA1D NSD1 PTCH2 STAB2 SI ABCA10 COL7A1 TPP1 BRCA1 COL27A1 CACNA1S TSC2 MYH3 ATM LAMA3 MYH11 COL11A1 ABCA5 LBR COL4A1 APC VPS4B TG SRCAP PTCH1 CORIN LRP4 EP400 CATSPER1 ARSB MTMR4 SCN11A ABCA9 THBS4 ATP2A1 MLC1 ABCC2 POSTN CAPN2 GLDC PHF12 ATP1A4 MYH6 AGL OTOF CHST4 LRP1 FLNB

Column: 41467_2018_4900_MOESM14_ESM.xlsx-Sheet1-Supplementary_Data_12_Pan-cancer_rarePTV_protein_truncation_variant_-only-ALFRED_analysis
Caption: were included in the PTV-ALFRED model with at least five rare PTVs (Supplementary Data **12**)  Supplementary Data 12
Genes (171): LAMA2 CNTN6 P2RX5 AASDH PLB1 DNAH9 STAB1 ALKBH3 MRPS15 ALOX15B GPR151 PTPRH ATP10D MSH4 MYH8 SDHB FGL1 ABCC2 C2CD3 KRT36 DZIP1L ABCA4 PROCA1 PKD2L1 SFXN3 MSH6 ALPK1 PCK2 PRDM7 CES5A DCHS2 DCST2 NLRP8 CAPN9 CCDC7 HSPA8 NLRP9 ABCA9 SLC66A1 SI TG FANCA ZNF607 PZP FER1L6 TTC5 TRPA1 EPX TNFRSF10B MCM7 CCDC38 SLC22A1 NBPF3 KIF15 MYO3A IQGAP3 UBA7 RRP8 GLB1L2 CIMIP2A ATM MICAL1 HAL CPA1 EVC2 ZNF214 DHTKD1 C9orf152 EGF PCDHAC1 USH2A SHOC1 KCNAB3 NRAP CGN H4C2 RGL4 DNAH3 TTC3 TRAP1 KRT24 MSH3 OVGP1 ACACB SLC10A2 PAPLN NOX3 ENO3 SHPK CCDC66 RPH3AL LRRC8E F12 KCNH6 ACP7 LTF ADGRE1 GANC CLEC10A ABCC6 ATP8B4 ZNF77 OTOF INSRR LMO7 ENAM ABCA8 GEN1 ATP1A4 LAMB4 NLRP2 GDPD4 ASPM CD163L1 ZNF547 TTC19 WRN RSPH1 USP6 SEC31B EXPH5 LZTR1 OR51G2 ZNF470 TNFRSF13B LTK ADAMTSL4 NBN BRCA2 TOR3A VPS13B PASK BRCA1 ABCA10 FCRL6 TAS2R14 IGHMBP2 MYO9A DNAH5 PIBF1 XDH ABCC12 TRMO GALNT8 PKD1L1 COL7A1 DNAH8 RNASEL ALDH1L2 MYH4 ALPK2 FLG MYOM2 POLN MTNAP1 MRNIP ANGPTL6 WDR41 HHIPL2 ABCG2 PKHD1 KCTD17 TRIOBP ZNF544 CD109 ECE2 TATDN1 MMP10 MMP1 MYH1 GBP1

Column: 41467_2018_4900_MOESM16_ESM.xlsx-Sheet1-Supplementary_Data_14_Known_cancer_predisposition_genes_CPGs_used_in_this_study
Caption: review paper including four Lynch syndrome-associated genes (MLH1, MSH2, MSH6, and PMS2)2 (Supplementary Data **14**)  Supplementary Data 14
Genes (110): TSC2 BLM DDB2 AXIN2 SOS1 ATM RUNX1 RAD51C MPL STAT3 PTPN11 AXIN1 NF1 CHEK2 SBDS FANCD2 SDHAF2 WT1 FAH BUB1B APC POLE SDHD WAS TMEM127 SDHB ELANE SH2D1A EXT2 SMARCE1 CDKN2A CDKN1B NF2 PRSS1 FANCC TSC1 FANCE BRCA1 SDHC GBA1 MAX KIT XPA RB1 PDGFRA PHOX2B CDH1 GPC3 CDK4 PRKAR1A VHL PTCH1 MEN1 CDC73 TERT GATA2 TRIM37 GJB2 SERPINA1 ALK NBN PRF1 FANCA HFE WRN MSH6 DKC1 SUFU PMS2 TP53 POLH KCNJ5 MSH2 ITK HRAS MTAP FH BRCA2 EXT1 RHBDF2 TSHR HNF1A MUTYH BMPR1A SDHA ERCC2 HOXB13 BRIP1 SMARCA4 FANCF SMARCB1 DICER1 PALB2 PMS1 ERCC4 HMBS POLD1 CBL BAP1 FANCG SMAD4 FLCN COL7A1 EGFR MLH1 RET TGFBR1 ERCC3 UROD SLC25A13

Column: 41467_2018_4900_MOESM6_ESM.xlsx-Sheet1-Unnamed_1
Caption: types with >300 samples in isolation (82% of the samples in total, Supplementary Data **4**)  Supplementary Data 4
Genes (402): SLC7A8 OTOF NELL2 ADAMTSL3 MAP3K9 DNAH8 TNC TSC2 NLRP12 MAN2C1 CACNA1D MMUT COL10A1 XDH SLIT3 TNS2 ALOXE3 RYR1 AGL BRIP1 CAT ATP13A5 KRT24 KCNH6 ALDOC MASP2 ABCA3 IQGAP2 PRKN CELSR1 ABCB5 DNAH2 MTMR4 LAMA3 IFIT5 ATP13A4 MYH10 COL7A1 PMM2 SRCAP DAAM1 SLC12A7 SLC3A1 LDLR CPT2 ANK2 USH2A SPG7 ABCA6 KIF14 APOL1 LTK EPHB2 PTCH1 COL9A1 FARP2 BRCA2 KRT38 SVOPL MSH6 FAN1 TAF15 KCNH8 GPT ABCA10 ABCA4 COL1A2 MYH3 HNF1B ABCA5 CLCNKB ACAD9 THAP3 FANCA LZTR1 MYH7 PLOD1 GANC IGHMBP2 DST ATP8B4 EDIL3 GARNL3 DISP1 GALNS FLNB GNPTG MYO6 C1QTNF6 MYO1C SORL1 PCCA NALCN ENPP7 ABCA12 SLC7A14 ITGB5 NID1 CDH3 UNC13B TDRD3 ROS1 CLCN1 SETX GUCY2D ALOX15B VPS13D ECEL1 HK3 RBL2 COL4A1 PTCH2 COL6A3 POLQ SCN11A ABCC10 TRPM2 SLC7A9 SLC26A2 MATN1 CPT1B LRP2 SLC12A3 ATP2B4 STAB1 ASPM ABCB8 TPCN2 ABCC11 NIPAL3 ADGRE1 LBR COL5A3 CATSPER1 TAS1R1 TG SCFD1 MYH8 EXTL1 PYGB ACAA1 RANBP17 CLCN6 CAPN2 COL5A1 RPGRIP1L BRCA1 PYGM NSD1 MYOM2 SERPINA1 ITGB4 FH CFTR GLDC SCUBE1 OGDHL MTMR7 SLC45A2 NRP1 FBN2 COLQ SLC5A10 ABCC12 CSF2RA PIK3C2B CLDN14 CATSPER3 MLH3 CREB3 ABCC4 ABCB1 LRP5 LRP1B EEPD1 SACS CTSB DPYD LAMA4 LPO ANKRD12 ATP13A2 ITPR3 COL1A1 CDAN1 TTC3 HKDC1 CHD6 ABCA9 SLC7A2 CORIN ASPA NNT DCHS2 PKHD1 CACNA1S ABCB4 MASP1 ABCC3 PSEN2 ADA2 SLC4A7 NOX3 CNGB3 HK2 EFCAB6 CP APC BFSP2 PAK6 CHD2 AIRE APLP1 EP300 TP53 CUBN SMO COL5A2 HCN3 FBN1 TYR ADAT1 TMPRSS3 MFN1 COL11A1 EWSR1 ATM CPT1A ZNF266 SI ADCY4 DUOX1 KRT75 CNTNAP2 SCN1A CAPN9 MYH1 HABP2 ATP2A1 COL19A1 COL15A1 PPOX HMCN1 DNAH3 THBS1 PKD2L1 THBS3 EP400 SLIT1 EIF2B5 COL2A1 LRP4 MYH9 CHD5 NLRP8 COL14A1 SBNO1 CAPN3 ENTPD4 ALG12 SPG11 GNA14 DHCR24 ARSB CES5A FER1L6 MYO3A ABCC5 GNPTAB IQGAP3 TNS1 DYSF SLC12A9 SULF1 FBN3 BTD CHST4 DSP CNGA2 PRPF8 FANCM VLDLR ALOX12B HK1 GJB4 FOXN1 SLC26A9 CRB1 SYNJ2 COL27A1 LRP1 KCNH4 CNGA4 F10 ABCC6 KRT6C C6 DNAJC6 ALAD PDE6A CPXM2 ALDOB ABCA7 CPS1 VNN1 LAMA1 UCP1 NEFH F5 GCKR SLC7A7 CACNB2 KRT15 NPC1 TNFRSF10A ABCA8 LRP6 PHF12 COL22A1 SEC23B AEBP1 KCNH1 ATIC KIF1B ITGB3 POLG TNFRSF13B SLC4A5 KRT28 MYH4 KRT32 AGMAT VPS4B ATP4A MYH2 NPC1L1 STAB2 SLC5A11 INPPL1 GJB5 ADSL ALDH1L2 HOGA1 HSD17B4 COL6A2 MEIS3 COL17A1 SCN10A MLC1 MOV10L1 FLCN NOTCH3 LAMA2 UPB1 MACF1 TECTA POSTN MPO CYB5R2 ZFHX3 DNAH9 MYH6 ATP1A4 ABCC2 MYO9A THBS4 WDR11 TPP1 MAN2B2 HADHA POMT1 CAD INO80 MSH5 ACADVL KRT13 PKDREJ NSD3 ABCA1 ATP6V0A4 H6PD ABCC8 INSRR MYO16 FLG MYH11 COL9A2 SLC26A8 CTNS ACACB OLFM4 MYO1A LTBP2 VPS13B SLC5A9 ACADSB ATP12A DNAH5 ERCC6 HAL GH2 WFS1

Column: 41467_2018_4900_MOESM15_ESM.xlsx-Sheet1-Unnamed_1
Caption: were significant in at least one individual cancer type (Supplementary Fig. 8e; Supplementary Data **13**)  Supplementary Data 13
Genes (375): PCDHAC1 KATNAL2 MSH5 ZNF33A MRNIP USP31 GPS2 GNPTG HMCN1 CGNL1 OR1J2 ZNF471 TGIF1 SLC27A5 EXPH5 CAMKK1 ASB15 MYH4 SEMA4G HLA-G BAP1 DNMBP TEP1 TNFRSF13B RGS3 RUFY1 NLRP2 HAL MIF4GD TGM5 GAMT NBN GALNS C1orf174 ZNF107 P3H1 C16orf46 SLC7A7 TG ESYT3 KNG1 NAXE SLC46A3 HIF3A CFTR ATP10D UMODL1 HDHD5 PNPLA7 FANCA SLC37A2 GCNT2 ATM CELA2A MAPK11 MOV10L1 CAPN12 GSTO2 NLRP12 TSR1 DZIP3 TMC7 KCNAB3 HKDC1 ATRIP MUC17 MSH3 FYCO1 XDH SLC39A2 HSPA8 DNAH5 CDCA2 ASMT NHERF4 PNLIP BRCA2 HFM1 MADD RPGRIP1L OR9Q2 SLC10A2 ZNF470 PLEKHA1 SLC7A9 MUC4 WDR11 ATAD5 TM4SF5 SLC26A2 TTC16 MYOM2 WNK1 CES5A ALOXE3 ARHGAP21 SLCO6A1 MCTP1 SIGLEC8 PAPLN ABCA8 KRT24 EIF2B1 BRCA1 YPEL1 C9orf152 COL17A1 ZNF221 MYH3 BCL2L12 POLK ACBD7 NR1H3 SLC5A9 LZTR1 RPH3AL ALDH1L2 DZIP1L LRP1B TRPM2 MAN2C1 TOP1MT PRDM7 PNPLA6 OVGP1 VPREB3 TNS4 FGL1 ZNF596 DNAH8 KANK1 CAPN9 PLA2R1 KIF27 DNAAF8 PNLDC1 GBGT1 PROCA1 SLAMF8 HFE ABHD12B PATJ CDH17 FANCM NLRP8 FLCN CPXM2 FLG FASTKD3 CLCNKA ENTPD4 TTC5 SEC31B CACNA1S ELAPOR1 PDGFRL SCLT1 ZWILCH TRAP1 TRMO MSH4 DNAH10 H4C2 ARHGAP19 TRAPPC9 DDX52 DGLUCY TFIP11 USH2A PTPRK LAMB4 CHIT1 LILRB4 CDRT15 ISX ODAM FAM161B ACACB LMO7 NF1 GANC USHBP1 ADAM7 RCBTB2 SLIT1 ABCB5 ANKRD12 ENTPD3 UBA7 LAMA2 DOP1B ABCC3 TJP3 CARD14 SMYD4 TIRAP PLCD1 CIMIP2A VPS41 IL12RB2 PCK2 KIF24 REN TLN2 SYNJ2 PTPRH GPT TEX14 ACTR8 PPOX NEBL ADGRE1 F12 MCEE IQGAP2 FSCN3 THBS2 PDE5A OR5H1 MTNAP1 ABCA9 ZNF347 CUBN ABCA1 ZNF77 CCDC13 CASP5 C10orf53 SVIL PPFIBP1 NBPF3 ADGRG3 OGDHL TIMELESS EPHX2 HPS3 SEPTIN12 SHPK CWF19L1 TXLNB ORC5 OR52N2 ZNF701 ATP13A5 NMI LTF ASPM SLC15A3 ASB16 NIPAL3 CLEC10A FAM194C OR2L13 RYR1 FLG2 SLC4A7 CGN OR8K5 MARCHF10 PCDH15 PZP NRAP ITGA7 THNSL1 GLI1 MMP10 GALT MBD4 PDE11A MYCBPAP DNAH9 MYH1 SLC18A1 JAGN1 SERPINA10 NR1I3 CNDP2 AOX1 SLC68A1 DNAH2 ADH4 ABCA10 ZMYND15 PLB1 CASP7 VIT SCEL PKD2L1 C6 TPP1 ZNF502 COL19A1 ANO10 TMCO4 CCKBR ARAP2 DCHS2 SHROOM1 PSG1 SAXO1 PRUNE2 COL7A1 ABCC12 COL15A1 CCDC42 TMPRSS3 WRN SPRR1A SLC27A6 DDX60 TAF2 CIBAR2 LRBA TUSC3 SFXN3 SCRN2 BRIP1 NBAS COL6A1 IQGAP3 CLCA2 HDHD3 ALOX15B CCDC38 CPT1C CDK5RAP2 ENO3 SURF1 CNTN6 CNDP1 MYO1C HHIPL2 PKD1L1 TEKT1 MEFV STAB1 MICAL1 OTOF ECM2 TJP2 DHTKD1 SEMA4A SEPTIN4 VWA2 ZFYVE26 HRG HRNR WDR41 NIPSNAP3A DUOX2 TNFRSF10B CPVL SLC45A2 TGM6 FER1L6 LILRA1 HSD17B13 FAM120B GBP7 SLCO1B3 GLDC HEATR4 CCDC66 ADGRG4 GABRR2 ACO1 ABCC2 GNPTAB MED23 PKDREJ ABCA4 SLC47A2 ESPL1 FREM2 ITGAE
